Paper: PMC12162437
Source: Rummagene, which extracts columns of genes from supplementary tables. Genes are given as human symbols even where the study used another organism, and not in the table's order.

Column: 12672_2025_Article_2871.nxml-Table_1-ID
Genes (8): GSTA1 HGD NR0B2 ELAVL2 CTNND2 CFTR TFF1 IGF2BP3

Column: 12672_2025_2871_MOESM1_ESM.xlsx-Tables_S1-Table_S1_DEGs_between_high-JMJD2D_and_low-JMJD2D_groups; 12672_2025_2871_MOESM1_ESM.xlsx-Tables_S1-Unnamed_1
Genes (69): MAJIN EPS8L3 FOXA3 HP SLC14A2 SYT16 BPIFB2 REELD1 ELOVL3 FZD9 BPIFA1 FAM177B KLK12 CALCA HABP2 TENM1 TNNI3 HGD IL36RN ITPRID1 SPINK1 RNF183 PIK3C2G LDHC CTNND2 DUSP9 TRPM8 CFTR AMBP BPIFB4 NR0B2 ZYG11A SCIN TOX3 C4BPB ELAVL2 MGAT5B AKR7A3 KDM4D HNF1A YBX2 INHBC FOXE1 TFF1 FUT6 PLA2G2A PAEP DEFB4A FGL1 C8B CLDN6 SPINK4 IGF2BP3 LY6K CLDN2 DLX6 ZNF114 SP8 GJB1 CCDC198 SLC6A11 RERGL HSD17B2 SERPINA3 SMC1B PLAC1 GSTA1 BPIFB1 AKAP3
